Paper: PMC4143549
Source: Rummagene, which extracts columns of genes from supplementary tables. Genes are given as human symbols even where the study used another organism, and not in the table's order.

Column: 13073_2014_57_MOESM23_ESM.ods-AdditionalFile23_SuppTableS11-Unnamed_2
Genes (37): AANAT, ABL1, ADCY5, ADRA2A, BCL2, CDC25A, CDK1, CDK9, CFTR, CHEK1, COL2A1, CTSB, DRD1, DRD3, DRD4, EIF4E, ESR1, GRM3, GRM5, HSP90AA1, HTR2A, IGF1R, IKBKB, ITGA2B, KCNQ5, KNG1, MAPK3, MAPK8, MT2A, OPRD1, PCMT1, PDE4D, PTH, PTK2B, RHOA, SLC6A4, SULT1E1

Column: 13073_2014_57_MOESM15_ESM.ods-AdditionalFile15_SuppTableS8-Unnamed_1
Genes (199): AANAT, ADCY5, ADRA2A, ADRB2, AGT, AHR, AKR1B1, AKT1, AKT2, ALDOB, ANXA1, ANXA5, APOB, APP, AR, ARL6IP5, ARNT, ATIC, AURKB, AXL, BRAF, BSG, CACNA1A, CACNA1C, CAMK1, CAMK2A, CASP14, CASP3, CASP8, CAV3, CD33, CD48, CD79A, CDC25C, CDK2, CDK2AP1, CEBPE, CFTR, CHEK1, COL1A1, COL2A1, CRP, CSNK1D, CSTB, CTNNBL1, CTSB, CTSG, CXCR2, CXCR4, CYBA, CYP11A1, DDR2, DMPK, DNM1, DRD1, DRD3, DRD4, EGFR, EIF2AK2, EPCAM, ERBB2, ERBB4, ERRFI1, ESRRB, ESRRG, ETFA, ETS1, EZR, FGF1, FGF2, FLT3, GABBR1, GFAP, GLI3, GNAS, GRIA1, GRIA4, GRIK2, GRM1, GRM3, GRM5, HMGB1, HTR2A, IGF1, IGF1R, IK, IRAK1, ITGAL, KCNA2, KCNA5, KCNJ1, KNG1, KRAS, LGALS1, LGALS3, LIPH, LTK, MAP2, MAP2K7, MAPK14, MAPT, MARK1, MET, MITF, MPL, MST1R, MT2A, MTOR, MYCN, MYF6, MYLK, NEDD4L, NFATC2, NFKB1, NOS1, NOS2, NOS3, NQO1, NR1H4, NR3C1, NTRK1, ODC1, OPRD1, PARP1, PDE4D, PGR, PIK3C3, PIK3CA, PIK3CG, PLA2G4A, PLK1, PMAIP1, PNOC, POLA1, PRKAA2, PRKAR2A, PRKCE, PRKCG, PRKD1, PRLR, PRTN3, PTCH1, PTGS2, PTH, RAC1, RARS1, RASGRF1, RBM17, RELA, RIPK2, ROCK2, RORA, RPA2, RPS6KA3, RXRG, RYR2, S100A6, S1PR1, SAT1, SCN5A, SCN8A, SDHD, SELE, SETD2, SI, SKIL, SLC25A4, SLC2A2, SLC2A4, SLC38A2, SLC4A1, SLC6A3, SLC6A4, SLC8A1, SMAD2, SMAD3, SMARCA2, SOX10, STAT2, SUCLG1, TCFL5, TEC, TLR2, TLR4, TNFRSF21, TPH1, TPI1, TRPC6, TRPV6, TSPO, TTN, TWIST1, TXK, TXNL1, TXNRD1, VDR, VIM, VWF, XIAP

Column: 13073_2014_57_MOESM17_ESM.ods-AdditionalFile17_SuppTableS9-Unnamed_1
Genes (26): ABCB1, ABL1, ADRA2A, ADRA2B, ADRA2C, CACNA1A, CSNK1A1, CSNK1D, CYP3A4, DRD2, FYN, GABBR1, GRM5, HTR2B, ICAM1, IGF1R, LCK, OPRK1, OPRM1, PDE4A, PDE4B, PDE4D, PLK1, SELE, SRC, YES1
